Paper: PMC11839482
Gene lists read by software from the paper's tables and supplementary files (Rummagene). Names were converted to human gene symbols, whatever the organism studied; row order is not kept.

Column: 43587_2024_776_MOESM17_ESM.xlsx-Fig_4_D-Unnamed_2
Genes (8): RPL37, RPL28, RPL27, UBA52, RPL39, RPL36, RPL38, RPL26

Column: 43587_2024_776_MOESM19_ESM.xlsx-Ext_Fig_1_I_2-Unnamed_2
Genes (8): TGFB1, TGFA, CDKN2A, IL6, IL1B, CDKN1A, GLB1, TNF
